Paper: PMC9217975 (part 1 of 2)
Source: Rummagene, which extracts columns of genes from supplementary tables. Genes are given as human symbols even where the study used another organism, and not in the table's order.

Column: 41419_2022_5003_MOESM12_ESM.xlsx-DEPs-Gene_name
Caption: the human HepG2 and PA as lipotoxic agents. We used 0.5 mM PA with **1**  Supplementary Data 1
Genes (473): A2M, AARS1, ABCE1, ABCF1, ACAA2, ACACA, ACADVL, ACAT1, ACAT2, ACIN1, ACLY, ACO2, ACOX1, ACP1, ACTN1, ACTN4, ACTR3, ACY1, ADK, AGMAT, AHCY, AHNAK, AIFM1, AIMP1, AK2, AK3, AKAP8, AKR1A1, AKR1B10, AKR1C3, ALDH18A1, ALDH1A1, ALDH2, ALDH4A1, ALDH7A1, ALYREF, ANXA4, ANXA6, APOA1, APOC3, APOE, ARHGAP18, ARHGDIA, ASNS, ASPSCR1, ASS1, ATP5F1A, ATP5F1B, ATP5F1D, ATP5PB, ATP5PD, ATP5PF, ATP5PO, ATP6V1A, ATXN2L, BCAM, C1QBP, CALD1, CALM3, CALR, CALU, CAPZB, CAST, CAT, CBR1, CCT2, CCT3, CCT4, CCT8, CDC37, CDC5L, CDV3, CES1, CLINT1, CLTC, CLUH, CMPK1, CNN3, CNP, CNPY2, COMT, COPA, COPS4, COX5A, COX5B, CPOX, CPPED1, CPSF6, CRK, CRKL, CS, CTNND1, CTSD, CTTN, CYB5R3, CYCS, DARS1, DCXR, DDAH1, DDOST, DDX17, DDX21, DDX3X, DDX46, DHRS2, DHX15, DHX9, DLAT, DLD, DLST, DNAJA3, DNM1L, DPYSL2, DRG1, DSP, DYNC1H1, EBNA1BP2, ECHS1, EEA1, EEF1G, EEF2, EHHADH, EIF2S2, EIF3A, EIF3B, EIF3C, EIF3E, EIF3G, EIF4A1, EIF4B, EIF4G1, EIF5A, EIF6, EMG1, ENO1, ENO2, ENSA, EPB41L2, EPPK1, EPRS1, ERP29, ESD, ETFA, ETFB, EWSR1, EZR, FABP1, FASN, FBL, FBXO2, FDFT1, FEN1, FGA, FH, FKBP3, FKBP4, FLNA, FLNB, FN1, FTSJ3, FUBP1, FUS, G3BP2, G6PD, GADD45GIP1, GALK1, GALM, GANAB, GAPDH, GCN1, GDI2, GIGYF2, GLDC, GLOD4, GLRX, GLRX3, GLUD1, GMPS, GNL3, GPI, GRB2, GRHPR, GRPEL1, GRSF1, GSN, GSPT1, H4C1, HADHA, HADHB, HARS1, HDGF, HDLBP, HMGA1, HMGB1, HMGB2, HMGCS1, HNRNPA0, HNRNPA1, HNRNPA2B1, HNRNPA3, HNRNPAB, HNRNPC, HNRNPD, HNRNPDL, HNRNPF, HNRNPK, HNRNPM, HNRNPR, HNRNPU, HNRNPUL2, HSD17B10, HSP90AA1, HSP90AB1, HSP90B1, HSPA1B, HSPA4, HSPA5, HSPA9, HSPD1, HSPE1, HYOU1, IARS1, ICAM1, IDH3A, IGF2BP2, ILF2, ILF3, IPO5, KHSRP, KIF5B, KPNA2, KPNB1, KTN1, LAD1, LAMC1, LAP3, LASP1, LDHA, LIMA1, LMAN1, LMNA, LMNB1, LMO7, LRPPRC, LRRC59, LYAR, MACROH2A1, MAP4, MAPRE1, MAT2B, MATR3, MCM2, MCM3, MCM5, MCM6, MCM7, MDH1, MOGS, MPHOSPH10, MRPL40, MRPL49, MTAP, MTDH, MTHFD1, MTTP, MVP, MYH10, MYH9, NARS1, NASP, NDUFA5, NDUFS1, NDUFV2, NELFE, NHERF1, NONO, NOP2, NPEPPS, NPM1, NQO1, NSFL1C, NUCB1, NUCLEOLIN, NUDT5, NUP62, OAT, OLA1, P4HB, PA2G4, PABPC1, PAICS, PAPSS1, PARK7, PARP1, PC, PCNP, PDAP1, PDCD6IP, PDHA1, PDHB, PDHX, PDIA2, PDIA3, PDIA4, PDLIM1, PDXDC1, PDXK, PEBP1, PEPD, PFDN4, PFN1, PGD, PGK1, PGLS, PGM3, PHB1, PHB2, PHGDH, PKM, PLIN2, PLIN3, PMM2, POR, PPA1, PPP2R1A, PRDX2, PRDX3, PRDX4, PRDX5, PRDX6, PRKCSH, PRKDC, PRPF6, PSAT1, PSMA1, PSMB5, PSMC1, PSMC2, PSMC3, PSMC4, PSMD2, PSPC1, PTBP1, PUF60, PYCR1, PYM1, RACK1, RAD23B, RARS1, RBM28, RBMX, RCN1, RCN2, RIDA, ROCK2, RPL15, RPL17, RPL23A, RPL26L1, RPL36, RPL5, RPL6, RPL7, RPL8, RPLP2, RPN1, RPN2, RPS10, RPS13, RPS14, RPS15A, RPS25, RPS27A, RPS3A, RPS6KA3, RRBP1, RRM2, RRS1, RSL1D1, RUVBL1, S100A13, SART1, SCP2, SDHA, SEC22B, SEC31A, SERBP1, SERPINA1, SERPINB1, SERPINH1, SET, SF1, SF3A1, SF3B2, SF3B3, SFN, SFPQ, SHTN1, SKP1, SLC25A13, SND1, SNRNP200, SNRNP70, SNW1, SOD2, SON, SPTAN1, SPTBN1, SQSTM1, SRP14, SRRM2, SRRT, SRSF1, SRSF10, SRSF9, SSB, SSBP1, STAM, STAU1, STIP1, STMN1, STOML2, SUCLG2, SYNCRIP, TACO1, TAGLN, TCEA1, TCOF1, TF, THRAP3, TIMM44, TKT, TLN1, TMOD3, TOMM40, TPI1, TPM3, TPM4, TPR, TRIR, TUBB, TUFM, TXLNA, TXNDC5, U2AF2, UBAP2L, UBE2N, UBQLN1, UGGT1, UGP2, UQCRB, UQCRC2, USO1, USP10, USP14, USP7, UTRN, VARS1, VASP, VAT1, VCP, VIL1, VPS35, VSNL1, WDR1, XRCC5, XRCC6, YARS1, YBX1, YBX3, YWHAE, YWHAZ, ZYX

Column: 41419_2022_5003_MOESM20_ESM.xlsx-CV_PA_B1-Gene_names
Caption: Supplementary Data 9
Genes (857): A1CF, AATF, ABCC1, ABCD3, ABCF1, ABT1, ACIN1, ACTB, ACTBL2, ACTG1, ACTN4, ACTR2, ADAR, ADGRB3, ADGRE1, ADH7, AFP, AGL, AHCY, AHNAK, AIFM1, AIMP1, AIMP2, AKAP8, AKR1B10, AKR1D1, ALDH1A1, ALDH1B1, ALDOA, ALKBH4, ALYREF, ANGPT4, ANKRD62, ANPEP, ANXA5, AP2A1, AP2A2, AP2M1, APEX1, APOBEC3C, ARF4, ARFGAP2, ARPC2, ARPC3, ARPC4, ASAP1, ASCC2, ASH1L, ATAD3B, ATP11B, ATP5F1A, ATP5F1B, ATP5F1C, ATP5MF, ATP5MG, ATP5PO, ATXN2L, B3GALT6, BANF1, BBS9, BCAS2, BCLAF1, BEND3, BLTP3A, BOP1, BRD2, BRIX1, BTF3, BUB3, BYSL, C11orf52, C11orf98, C1QBP, CABIN1, CALCOCO1, CALD1, CALU, CANX, CAPRIN1, CAPZA1, CAPZA2, CAPZB, CBX3, CC2D1A, CCDC124, CCDC141, CCDC142, CCDC166, CCDC191, CCDC86, CCL28, CCT3, CCT8, CD101, CD40LG, CDC40, CDC5L, CDKN2C, CEBPZ, CELF4, CELSR1, CENATAC, CENPB, CENPV, CEP120, CEP126, CFAP210, CFAP45, CFAP53, CFL1, CHCHD1, CHMP5, CHTOP, CHUK, CIART, CIRBP, CKAP4, CLCN5, CLINT1, CLIP2, CLRN3, CLTA, CLTC, CMIP, CNP, COIL, COL12A1, COPA, COPE, COPS3, COX19, COXFA4, CPNE1, CPSF6, CPSF7, CRNKL1, CSDE1, CST5, CTNNBL1, CTSD, CTTN, CYP2U1, DAPK1, DARS1, DAZAP1, DBN1, DBX2, DCAF13, DCD, DCDC1, DCLRE1C, DDB1, DDOST, DDX1, DDX17, DDX18, DDX21, DDX23, DDX27, DDX3X, DDX3Y, DDX47, DDX49, DDX5, DDX50, DDX52, DDX54, DDX56, DDX6, DEK, DEUP1, DHRS2, DHX15, DHX30, DHX9, DIPK2A, DKC1, DLAT, DLST, DNAH1, DNAH3, DNAH8, DNAI3, DNAJA3, DNAJC10, DNAJC9, DNALI1, DNHD1, DNTTIP2, DPM1, DPYSL5, DRG1, DSP, DUXA, DYNC2I2, EBNA1BP2, ECM2, EEF1B2, EEF1D, EEF1E1, EEF1G, EEF2, EFHD2, EFTUD2, EIF2AK2, EIF2B4, EIF2S1, EIF2S2, EIF4A3, EIF5B, EIF6, ELAVL1, EMG1, EML5, ENO1, EPHA4, ERC1, ERCC3, ERH, ERP29, EWSR1, EXOSC10, EXOSC2, EXOSC4, EXOSC9, FAM184B, FAM24B, FARP1, FARSA, FARSB, FASN, FAU, FBL, FBLL1, FBXO32, FDFT1, FFAR2, FLCN, FLOT1, FMO1, FMR1, FN1, FOXK1, FREM2, FTSJ3, FUBP3, FUS, FXR1, FXR2, G3BP1, G3BP2, GAA, GAPDH, GAR1, GBA3, GDF15, GEMIN5, GIGYF2, GLMN, GLYR1, GNL2, GNL3, GRM4, GRN, GRPEL1, GRWD1, GSDME, GSN, GSTM5, GTF3C1, GTPBP1, GTPBP4, GXYLT2, H1-0, H1-10, H1-2, H1-5, H2AC21, H2BC1, H3C15, H4C1, HADHA, HADHB, HEATR1, HHLA1, HIP1, HLA-A, HMGA1, HMGB2, HMGB3, HNF1A, HNF4A, HNRNPA0, HNRNPA2B1, HNRNPA3, HNRNPAB, HNRNPD, HNRNPDL, HNRNPF, HNRNPH1, HNRNPH2, HNRNPH3, HNRNPK, HNRNPL, HNRNPM, HNRNPR, HNRNPU, HNRNPUL1, HNRNPUL2, HOOK3, HP1BP3, HPS5, HS2ST1, HSD17B11, HSD17B8, HSP90AB1, HSP90B1, HSPA1L, HSPA5, HSPA8, HSPA9, HSPB1, HSPD1, HSPE1, HTT, IARS1, IDH1, IGF2BP1, IGF2BP2, IGF2BP3, IGSF1, IK, ILF2, ILF3, IMP3, IMP4, INTS7, IQGAP1, IRAG2, ISG20L2, ITGB1BP2, KARS1, KHDRBS1, KHDRBS3, KHSRP, KIF15, KIF20B, KIF2A, KIF5C, KIN, KLHL38, KPNA2, KRR1, KRT1, KRT10, KRT16, KRT18, KRT19, KRT2, KRT33B, KRT5, KRT77, KRT8, KRT82, KRT9, KRTAP15-1, L3MBTL3, LACTB, LAD1, LARP1, LCT, LDHA, LGALS3BP, LIG3, LIMA1, LMNA, LMO7, LRPPRC, LRRC47, LRRC59, LRRC74A, LRRD1, LRRN4, LSG1, LUC7L2, LUC7L3, LYAR, MACROH2A1, MACROH2A2, MADCAM1, MAGOH, MAGOHB, MAGT1, MAP2K7, MAPDA, MAPKAPK2, MARK2, MATR3, MBNL3, MCM3, MDH2, METAP2, MIF, MLF1, MLXIPL, MOGS, MOV10, MPHOSPH10, MRM2, MRPL11, MRPL19, MRPS17, MRPS2, MRPS22, MRPS23, MRPS26, MRPS27, MRPS28, MRPS34, MRPS7, MRPS9, MRTO4, MTDH, MTIF3, MTREX, MVP, MYBBP1A, MYEF2, MYH10, MYH11, MYH14, MYH15, MYH9, MYL4, MYL6, MYL6B, MYL9, MYO15A, MYO1B, MYO1C, MYO1D, MYO5B, NAA16, NANOS2, NARS1, NAT10, NBEA, NCBP1, NGDN, NIFK, NIP7, NLE1, NOB1, NOC4L, NOL11, NOL6, NOLC1, NONO, NOP14, NOP16, NOP2, NOP56, NOP58, NPM1, NPM3, NQO1, NSUN5, NUCLEOLIN, NUDT16L1, NUDT21, NUFIP2, OAT, OGDH, OGN, OLA1, P4HB, PA2G4, PABPC4, PABPN1, PACSIN3, PAH, PAK1IP1, PARK7, PARP1, PARP14, PCBP1, PCBP2, PCDH10, PCNA, PDCD11, PDHA1, PDHB, PDIA3, PDIA4, PDIA5, PDIA6, PEBP1, PELP1, PES1, PFN1, PGAM5, PGAP1, PGK1, PHB1, PHB2, PHGDH, PIEZO1, PITRM1, PKM, PLEC, PLEKHF2, PLXNA2, PNN, PNO1, POLDIP3, POLQ, POLR1A, POLR2E, PPIA, PPIB, PPIG, PPP1CB, PRDX1, PRDX2, PRDX6, PRKDC, PRKRA, PRP4K, PRPF19, PRPF38B, PRPF40A, PRPF6, PRPF8, PSENEN, PSME3, PSPC1, PTBP1, PTCD3, PUF60, PUM3, PWP1, PWP2, RAB10, RABEP2, RACK1, RAD52, RALBP1, RALY, RAN, RARS1, RBM12B, RBM14, RBM15, RBM17, RBM25, RBM28, RBM3, RBM34, RBM39, RBM8A, RCC1, RCC2, RCL1, RCN2, RFC1, RFC2, RFC4, RFC5, RFWD3, RIN3, RNASEH2C, RNPS1, RPF2, RPL10, RPL10A, RPL11, RPL12, RPL13, RPL14, RPL15, RPL17, RPL18, RPL18A, RPL19, RPL21, RPL22, RPL23, RPL23A, RPL24, RPL27, RPL27A, RPL28, RPL29, RPL3, RPL30, RPL31, RPL32, RPL34, RPL35, RPL35A, RPL36, RPL38, RPL4, RPL5, RPL6, RPL7, RPL7A, RPL7L1, RPL8, RPL9, RPLP1, RPLP2, RPP30, RPP38, RPS10, RPS11, RPS12, RPS13, RPS14, RPS15, RPS15A, RPS16, RPS17, RPS18, RPS19, RPS2, RPS20, RPS21, RPS23, RPS24, RPS25, RPS27, RPS27L, RPS28, RPS3, RPS3A, RPS4X, RPS4Y1, RPS5, RPS6, RPS7, RPS8, RPS9, RPSA, RRBP1, RRP1, RRP12, RRP15, RRP1B, RRP7A, RRP8, RRP9, RRS1, RSL1D1, RTCB, RTRAF, RTTN, RUNDC1, RUVBL2, SAP18, SART1, SCAF11, SCD, SCEL, SEC23A, SEC23B, SEC24C, SEMA3B, SEMA6A, SERBP1, SERPINA1, SESTD1, SF3A1, SF3B1, SF3B2, SF3B3, SF3B4, SF3B6, SFPQ, SHMT2, SHOC2, SHPRH, SKIC3, SKP1, SKP2, SLC12A8, SLC24A1, SLC25A1, SLC25A10, SLC25A11, SLC25A3, SLC25A5, SLC3A2, SLITRK1, SLX9, SMARCA5, SMCHD1, SMIM17, SNCA, SND1, SNRNP200, SNRNP40, SNRNP70, SNRPA1, SNRPD1, SNRPD2, SNRPD3, SNU13, SNW1, SOD2, SON, SPAG1, SPAST, SPATS2L, SPECC1, SPECC1L, SPEF2, SPMAP2L, SPTAN1, SPTBN1, SRMS, SRP14, SRP68, SRP72, SRP9, SRPK1, SRRM1, SRRM2, SRSF1, SRSF10, SRSF12, SRSF3, SRSF5, SRSF6, SRSF7, SRSF9, SS18L1, SSBP1, SSR1, SSRP1, STAU1, STK31, STON2, STRAP, STRN, STX7, SUB1, SUPT16H, SYCE1L, SYCP2, SYF2, SYNCRIP, TAB1, TARDBP, TBL2, TCAF2, TCOF1, TESK2, TEX10, TFB1M, TFG, TGM2, THADA, THAP7, THOC2, THOC6, THRAP3, THY1, THYN1, TIA1, TIAL1, TINAG, TJP2, TLR7, TMCO1, TMOD3, TMPO, TMUB2, TNIK, TOM1, TOP1, TOP2A, TOP2B, TPI1, TPM1, TPM3, TPM4, TRA2A, TRA2B, TRIM25, TRIM37, TRIM66, TRIP12, TRMT112, TSC1, TSEN2, TSLIG3A, TSPAN10, TSPOAP1, TSPYL6, TTLL2, TTN, TUBB3, TUBB4A, TUBB4B, TUFM, TXN, TXNDC5, U2AF2, U2SURP, UBLCP1, UBTF, UBXN2B, UGDH, UPF1, UQCRC1, UQCRC2, USH1C, USP39, USP7, UTP14A, UTP15, UTP18, UTP20, UTP3, UTS2, VASH2, VDAC1, VIL1, VPS8, VRK1, VWA3B, WBP11, WDFY4, WDR12, WDR3, WDR36, WDR37, WDR43, WDR64, WDR74, WDR90, WRN, WTAP, XRCC1, XRCC5, XRCC6, XRN2, YWHAE, YWHAZ, ZC3H15, ZCCHC3, ZMIZ1, ZNF207, ZNF326, ZNF526, ZNF865

Column: 41419_2022_5003_MOESM20_ESM.xlsx-CV_PA_B2-Gene_names
Caption: Supplementary Data 9
Genes (773): A1CF, AATF, ABCF1, ABT1, ACIN1, ACTB, ACTG1, ADAM9, ADAR, ADGRE1, ADH7, ADORA2B, AHCTF1, AHCY, AIFM1, AIMP1, AIMP2, AKAP8, AKR1D1, ALDH18A1, ALDH1A1, ALDH1B1, ALDH2, ALDOA, ALYREF, ANKRD6, ANPEP, ANXA5, AP2A1, AP2M1, APCDD1L, APEX1, APMAP, ARCN1, ARF4, ARHGAP36, ASPH, ATAD3B, ATP1A2, ATP5F1A, ATP5F1B, ATP5F1C, ATP5MF, ATP5PO, ATXN2L, AUNIP, B3GALT6, BANF1, BAZ1A, BAZ1B, BCAS2, BCLAF1, BEND3, BHLHE22, BIN3, BLM, BLTP3A, BOP1, BRD2, BRD3, BRIX1, BUB3, BYSL, C11orf98, C1orf141, C1orf146, CABIN1, CAMK2A, CAPRIN1, CAPZB, CBX3, CCDC124, CCDC141, CCDC166, CCDC40, CCDC88B, CCL28, CCR6, CCT3, CCT6A, CCT8, CDC5L, CDKN2C, CEBPZ, CELF4, CENATAC, CENPV, CFH, CFTR, CHUK, CIART, CIRBP, CISD2, CKAP4, CLCN5, CLIC1, CLIC6, CLINT1, CLIP2, CLTA, CLTC, CNOT1, CNP, COPA, COPE, CPSF6, CPSF7, CRNKL1, CST5, CTNNA2, CTNNBL1, CTSF, CTTN, DAP3, DARS1, DAZAP1, DBN1, DCDC1, DDX1, DDX17, DDX18, DDX21, DDX23, DDX27, DDX28, DDX3X, DDX3Y, DDX47, DDX49, DDX5, DDX50, DDX52, DDX56, DEFB135, DEK, DGKH, DHRS2, DHX15, DHX30, DHX9, DKC1, DLST, DMAC2L, DMXL2, DNA2, DNAAF11, DNAH1, DNAH3, DNAJA3, DNAJC10, DNAJC9, DNTTIP1, DNTTIP2, DPM1, DR1, DRC4, DRG1, DSG2, DSP, DUS3L, DUSP19, DUSP26, DYNC2I2, EBNA1BP2, EEF1B2, EEF1D, EEF1E1, EEF1G, EEF2, EFHD2, EFTUD2, EIF1, EIF2A, EIF2AK2, EIF2S1, EIF2S2, EIF4A1, EIF4A3, EIF5, EIF5A, EIF5B, EIF6, ELAVL1, EMG1, ENO1, EPPK1, EPRS1, ERH, ERI1, ERP29, ETF1, ETV6, EWSR1, EXOSC10, EXOSC2, EXOSC4, EXOSC5, EXOSC7, EXT2, FABP5, FAM24B, FAM9B, FARSA, FARSB, FASN, FAU, FBL, FBLL1, FLCN, FLNA, FN1, FSAF1, FTL, FTSJ3, FUBP3, FUS, FXR1, FXR2, G3BP1, G3BP2, GAPDH, GAR1, GDF15, GID8, GLRX, GNL2, GNL3, GOLGB1, GORAB, GRM4, GRN, GRWD1, GTF2I, GTPBP4, H1-0, H1-10, H1-4, H1-5, H3C15, H4C1, HADHA, HADHB, HEATR1, HLA-C, HMGA1, HMGB2, HNF4A, HNRNPA0, HNRNPA2B1, HNRNPA3, HNRNPAB, HNRNPD, HNRNPDL, HNRNPF, HNRNPH1, HNRNPH2, HNRNPH3, HNRNPK, HNRNPL, HNRNPLL, HNRNPM, HNRNPR, HNRNPU, HNRNPUL1, HNRNPUL2, HOOK3, HP1BP3, HPS5, HSP90AA1, HSP90AB1, HSP90B1, HSPA5, HSPA8, HSPA9, HSPD1, HSPE1, IARS1, ICAM5, IDH1, IDI1, IGF2BP1, IGF2BP2, IGF2BP3, IK, ILF2, ILF3, IMMT, IMP3, IMP4, IMPDH2, INTS7, IPO5, IRF2BPL, ITGA3, ITIH6, KARS1, KCTD15, KHDRBS1, KHSRP, KIRREL2, KRR1, KRT1, KRT10, KRT18, KRT19, KRT2, KRT5, KRT78, KRT79, KRT8, KRT82, KRT86, KRT9, LACTB, LAD1, LARP1, LARP4, LASP1, LCT, LDHA, LETM1, LGALS3BP, LIG3, LIMA1, LMNA, LMNB1, LMO7, LRPPRC, LRRC47, LRRC59, LUC7L3, LYAR, MACF1, MACROH2A1, MACROH2A2, MAFG, MAGED2, MAGOH, MAGOHB, MAK16, MAP10, MAP2K7, MAP4, MATR3, MBNL3, MBTPS2, MCM3, MEFV, METAP2, MIB1, MICAL2, MIF, MMD2, MME, MOGS, MOV10, MPHOSPH10, MPHOSPH6, MPO, MRPL11, MRPL38, MRPL43, MRPL49, MRPL54, MRPS15, MRPS17, MRPS22, MRPS23, MRPS27, MRPS28, MRPS34, MRPS7, MRPS9, MRTO4, MSH2, MTDH, MTREX, MVP, MYBBP1A, MYCBP2, MYH10, MYH14, MYH9, MYL6, MYL6B, MYL9, MYO1B, MYO1C, MYO1D, MYO5B, MYO5C, NACA, NAP1L1, NARS1, NAT10, NCBP1, NFS1, NGDN, NIFK, NIP7, NKRF, NOB1, NOC4L, NOL11, NOL6, NOL7, NOLC1, NONO, NOP14, NOP16, NOP2, NOP56, NOP58, NPM1, NPM3, NSRP1, NT5E, NUB1, NUCLEOLIN, NUDT16L1, NUDT21, NUFIP2, NUGGC, NUMA1, NUMB, OCA2, OGDH, OGN, P4HA3, P4HB, PA2G4, PABPC4, PABPN1, PAICS, PARK7, PARP1, PCBP1, PCM1, PCMT1, PCNA, PDCD11, PDIA3, PDIA4, PDIA5, PDIA6, PDZD4, PEBP1, PELP1, PES1, PGAM5, PHB2, PHC2, PHGDH, PINX1, PIP4P1, PITRM1, PIWIL1, PKP2, PLEC, PLEKHA6, PLEKHF2, PLXNC1, PNN, PNO1, POLDIP3, POLR1C, POLR2E, POLR2H, PPIA, PPIB, PPIG, PRDX1, PRDX2, PRDX3, PRDX6, PRKRA, PRP4K, PRPF19, PRPF38B, PRPF4, PRPF40A, PRPF6, PRPF8, PTBP1, PTCD3, PUM3, RACK1, RALY, RAN, RARS1, RBM10, RBM14, RBM25, RBM28, RBM3, RBM34, RBM39, RBM8A, RCC1, RCC2, RCL1, RFC1, RFC2, RFC4, RGS14, RMC1, RMP64, RNASEH2C, RND3, RNF17, RNF8, RNPS1, RPA3, RPF2, RPL10, RPL10A, RPL11, RPL12, RPL13, RPL14, RPL15, RPL17, RPL18, RPL18A, RPL19, RPL21, RPL22, RPL23, RPL23A, RPL24, RPL27, RPL27A, RPL28, RPL29, RPL3, RPL30, RPL31, RPL32, RPL34, RPL35, RPL35A, RPL36, RPL37A, RPL38, RPL3L, RPL4, RPL5, RPL6, RPL7, RPL7A, RPL7L1, RPL8, RPL9, RPLP1, RPLP2, RPN1, RPS11, RPS12, RPS13, RPS14, RPS15, RPS15A, RPS16, RPS17, RPS18, RPS19, RPS2, RPS20, RPS21, RPS23, RPS24, RPS25, RPS27, RPS3, RPS3A, RPS4X, RPS4Y1, RPS4Y2, RPS5, RPS6, RPS7, RPS8, RPS9, RPSA, RRAD, RRBP1, RRP1, RRP12, RRP15, RRP1B, RRP7A, RRP8, RRP9, RRS1, RSL1D1, RSL24D1, RTCB, RTRAF, RTTN, RUVBL1, SACS, SAP18, SARM1, SART1, SCN3A, SEC24C, SERBP1, SERPINB13, SESTD1, SETD1A, SF3A1, SF3B1, SF3B2, SF3B3, SF3B4, SF3B6, SFPQ, SHMT2, SIRPB1, SLC12A7, SLC25A1, SLC25A11, SLC25A3, SLC25A48, SLC25A5, SLX9, SMARCAL1, SMARCC1, SMC2, SMCHD1, SMU1, SNCA, SND1, SNRNP200, SNRNP40, SNRNP70, SNRPA1, SNRPD1, SNRPD2, SNRPD3, SNRPE, SNRPF, SNU13, SNW1, SNX9, SON, SOX6, SPATA31D1, SPATS2L, SPECC1L, SPTAN1, SPTBN1, SPTBN4, SQSTM1, SRP14, SRP68, SRP72, SRP9, SRPK1, SRRM1, SRRM2, SRRT, SRSF1, SRSF10, SRSF3, SRSF4, SRSF5, SRSF6, SRSF7, SRSF9, SS18L1, SSB, SSBP1, SSR1, SSR4, SSRP1, STARD9, STAU1, STON2, SUB1, SUPT16H, SYCE1L, SYF2, SYNCRIP, SYNE1, TACC2, TAF15, TARDBP, TBL2, TCEA3, TCHH, TCOF1, TCP1, TEX10, TF, TFAM, TFB1M, TFCP2, TFG, THADA, THOC2, THOC3, THOC6, THRAP3, TIA1, TIAL1, TJP2, TMA16, TMCO1, TMOD3, TNNI3K, TOP1, TOP2A, TP53BP1, TPI1, TPM1, TPM3, TPM4, TPR, TRA2A, TRA2B, TRIM25, TRIP12, TRPC7, TSC1, TSLIG3A, TSPAN10, TSPOAP1, TSR1, TTLL2, TTN, TUBB3, TUFM, TXN, TXNDC11, TXNDC5, U2AF2, U2SURP, UBLCP1, UBXN2B, UGDH, UPF1, UQCRC2, USP39, UTP14A, UTP15, UTP18, UTP20, UTS2, VDAC1, VHL, VIL1, VRK1, WDR12, WDR36, WDR45B, WDR74, XRCC1, XRCC5, XRCC6, XRN2, YBX1, YTHDF2, YWHAQ, YWHAZ, ZC3HAV1, ZCCHC3, ZFP37, ZMIZ1, ZNF207, ZNF326, ZNF512, ZNF518B

Column: 41419_2022_5003_MOESM20_ESM.xlsx-CV_PA_B3-Gene_names
Caption: Supplementary Data 9
Genes (693): A1CF, AATF, ABCF1, ACIN1, ACTB, ACTG1, ACTN2, ACTN4, ADAR, ADH7, ADORA2B, AFP, AHCY, AHCYL2, AIFM1, AIMP2, AKR1D1, ALDH1A1, ALDH1B1, ALDH2, ALDOA, ALYREF, AMMECR1L, AMPD3, ANO8, ANXA5, AP2A1, AP2A2, APCDD1L, ARF4, ARHGEF9, ARPC4, ARPP21, ASPH, ATAD3B, ATP13A1, ATP1A2, ATP5F1A, ATP5F1B, ATP5F1C, ATP5MF, ATP5PO, ATXN1, AURKA, BANF1, BCAS2, BCLAF1, BLM, BMP5, BOP1, BRIX1, BUB3, BYSL, C11orf98, C1orf146, C8B, CABIN1, CALR, CAMK2A, CANX, CAPRIN1, CARMIL1, CBX3, CCDC124, CCDC136, CCDC27, CCDC40, CCDC86, CCER1, CCL28, CCT2, CD40LG, CDC42EP3, CDC5L, CDH2, CEBPZ, CENPV, CEP120, CERS1, CHMP5, CIART, CIRBP, CKAP4, CLINT1, CLTA, CLTC, CNP, CNTLN, COIL, COPA, COPE, COX20, COX5A, CP, CPSF6, CPXM2, CRKL, CRNKL1, CRTC3, CSNK1A1L, CST5, CTNNB1, CTNNBL1, CTSF, CUL2, CUL5, CXorf58, DAP3, DARS1, DAZAP1, DBN1, DCDC1, DDR1, DDX1, DDX17, DDX18, DDX21, DDX27, DDX3X, DDX3Y, DDX47, DDX49, DDX5, DDX50, DDX56, DECR1, DEK, DES, DGKA, DGKH, DHRS2, DHX15, DHX30, DHX9, DKC1, DLEC1, DLST, DNAJA3, DNAJB7, DNAJC10, DNAJC9, DNTTIP2, DRG1, DSP, DUSP19, EBNA1BP2, EEF1B2, EEF1D, EEF1E1, EEF1G, EEF2, EFHD2, EFTUD2, EHBP1, EIF2AK1, EIF2AK2, EIF2AK4, EIF2S1, EIF2S2, EIF3M, EIF4A3, EIF5, EIF5B, EIF6, ELAVL1, EMG1, EML5, ENO1, EPAS1, EPRS1, EPS8L3, ERH, ESF1, EWSR1, EXOSC3, EXOSC4, EXOSC7, EXOSC9, FAM184B, FARSA, FASN, FAU, FBL, FBLL1, FBXO32, FLII, FN1, FTSJ3, FUS, G3BP1, G3BP2, GAPDH, GAR1, GBX2, GDF15, GLT8D2, GNL2, GNL3, GOLGA2, GPC3, GRK7, GRM4, GRN, GRPEL1, GRWD1, GSTM5, GTF3C1, GTF3C5, GTPBP1, GTPBP4, H1-0, H1-10, H1-2, H1-5, H3C15, H4C1, HADHA, HADHB, HEATR1, HLA-DRB1, HMGA1, HMGB2, HNRNPA0, HNRNPA2B1, HNRNPA3, HNRNPAB, HNRNPD, HNRNPDL, HNRNPF, HNRNPH1, HNRNPH2, HNRNPH3, HNRNPK, HNRNPL, HNRNPM, HNRNPR, HNRNPU, HNRNPUL1, HNRNPUL2, HOMER2, HOOK3, HOXB4, HOXC10, HP1BP3, HPS5, HS2ST1, HSP90AB1, HSP90B1, HSPA5, HSPA9, HSPD1, HSPE1, IARS1, IDH1, IDH2, IGDCC3, IGF2BP1, IGF2BP2, IGF2BP3, IK, ILF2, ILF3, IMP3, IMP4, IMPDH2, INTS2, KARS1, KCNG2, KEL, KHDRBS1, KIF9, KLHL35, KLHL38, KPNA2, KRT1, KRT10, KRT18, KRT19, KRT2, KRT5, KRT6B, KRT8, KRT9, LACTB, LARP1, LDHA, LGALS3BP, LIG3, LIMA1, LMNA, LMO7, LRCH4, LRPPRC, LRRC47, LRRC53, LRRC59, LRRC74A, LRRC8B, LSM14B, LTBP3, LUC7L2, LUC7L3, LYAR, MACF1, MACROH2A1, MACROH2A2, MAGOHB, MAGT1, MAP2K7, MAP4, MAPDA, MATR3, MBNL3, MCM3, MEAF6, METAP2, MMP24, MOGS, MPHOSPH10, MPO, MPZL2, MRPL11, MRPL3, MRPS2, MRPS22, MRPS23, MRPS27, MRPS34, MRPS9, MRTO4, MSH6, MTDH, MTREX, MTUS2, MVP, MYBBP1A, MYH10, MYH14, MYH15, MYH9, MYL6, MYL9, MYLK3, MYO18A, MYO1B, MYO1C, MYO1D, MYO5B, NAA16, NACA, NAP1L1, NARS1, NAT10, NCOA5, NDUFAF6, NEURL4, NGDN, NHP2, NIFK, NIP7, NOB1, NOC2L, NOC4L, NOL11, NOL6, NOL7, NOLC1, NONO, NOP14, NOP16, NOP2, NOP56, NOP58, NPM1, NPM3, NQO1, NT5E, NUCLEOLIN, NUDT21, NUFIP2, NUMA1, OCA2, OGDH, OGN, OLA1, OPTC, P4HB, PA2G4, PABPC1, PABPC4, PABPN1, PARK7, PARP1, PCBP2, PCDH10, PCM1, PDCD11, PDE6A, PDIA3, PDIA4, PDIA5, PDIA6, PDK2, PEBP1, PEG10, PELP1, PES1, PGAM5, PGK1, PHGDH, PIK3R4, PIP4P1, PITRM1, PKM, PLCG2, PLEC, PLOD2, PLXND1, PNN, PNO1, POLD1, POLDIP3, POLR2H, POT1, PPIA, PPIB, PPIG, PPP1CB, PPP2R3A, PRDX1, PRDX2, PRDX3, PRF1, PRKDC, PRP4K, PRPF19, PRPF38B, PRPF40A, PRPF6, PRPF8, PRSS1, PSIP1, PSPC1, PTBP1, PUM3, RACK1, RAD51AP2, RAI1, RALY, RAN, RARS1, RBM14, RBM15, RBM25, RBM28, RBM3, RBM34, RBM39, RBM8A, RCC1, RCC2, RCL1, RFC1, RFC2, RFC4, RMC1, RNASEH2C, RNF112, RNPS1, RPF2, RPL10, RPL10A, RPL11, RPL12, RPL13, RPL14, RPL15, RPL17, RPL18, RPL18A, RPL19, RPL21, RPL22, RPL23, RPL23A, RPL24, RPL27, RPL27A, RPL28, RPL29, RPL3, RPL30, RPL31, RPL32, RPL34, RPL35, RPL35A, RPL36, RPL37A, RPL38, RPL4, RPL5, RPL6, RPL7, RPL7A, RPL7L1, RPL8, RPL9, RPLP1, RPLP2, RPN1, RPS11, RPS12, RPS13, RPS14, RPS15, RPS15A, RPS16, RPS17, RPS18, RPS19, RPS2, RPS20, RPS21, RPS23, RPS24, RPS25, RPS27, RPS28, RPS3, RPS3A, RPS4X, RPS4Y2, RPS5, RPS6, RPS7, RPS8, RPS9, RPSA, RRBP1, RRP12, RRP1B, RRP7A, RRP8, RRS1, RSL1D1, RTCB, RTRAF, RTTN, SART1, SDC4, SERBP1, SF3A1, SF3B1, SF3B2, SF3B3, SF3B4, SFPQ, SGO2, SLC12A7, SLC25A1, SLC25A11, SMC1B, SMCHD1, SND1, SNRNP200, SNRNP40, SNRNP70, SNRPA1, SNRPD1, SNRPD2, SNRPD3, SNRPE, SNU13, SNW1, SNX14, SON, SPATS2L, SPECC1L, SPTAN1, SPTBN1, SRMS, SRP14, SRP68, SRP72, SRP9, SRPK1, SRRM1, SRRM2, SRSF1, SRSF10, SRSF3, SRSF4, SRSF5, SRSF6, SRSF7, SRSF9, SSB, SSBP1, SSR1, SSR4, SSRP1, STAU1, STON2, SUB1, SUPT16H, SYCE1L, SYNCRIP, TARDBP, TBL2, TBL3, TCAF2, TEDC2, TEX10, TFAM, TFB1M, TFG, THOC2, THRAP3, THY1, TIA1, TIAL1, TINAG, TJP2, TLK1, TMC7, TMCO1, TMOD3, TNIK, TOP1, TPM3, TPM4, TRA2A, TRA2B, TRIM25, TRIM31, TRIM71, TRIP12, TRPC7, TSC1, TSEN2, TSPAN10, TSPOAP1, TTN, TUBB3, TUBB4A, TUBB4B, TUFM, TXN, TXNDC5, U2AF2, UBLCP1, UBXN2B, UGDH, UNC45A, UNC5A, UPF1, USP10, USP19, UTP11, UTP15, UTP18, UTP20, UTP3, UTP4, UTS2, VARS1, VDAC1, VIL1, VPS52, WDR3, WDR43, WDR74, WNK3, XRCC1, XRCC3, XRCC5, XRCC6, XRN2, YARS2, YWHAB, ZCCHC3, ZFP37, ZMIZ1, ZNF177, ZNF207, ZNF326, ZNF45, ZNF512, ZNF521, ZNF526, ZNF804B, ZNF813
